Gene lists read by software from the paper's tables and supplementary files (Rummagene). Names were converted to human gene symbols, whatever the organism studied; row order is not kept.

Genes (8): GAPDH VDR AKR1C3 IRF1 AR TCF4 STAT4 PDGFC
Column: 432_2025_6276_MOESM3_ESM.docx-1-Gene

Genes (25): DDIT4L VCX3B CLEC7A CPNE4 TRHDE PDGFC RALYL SLC35F1 PCDH7 TLL1 ST8SIA4 MET UNC80 RBM24 C3orf52 SLC6A17 VCX TENM1 EFS RBM11 ETV1 VCX3A LRRTM4 CA8 PLXNA2
Column: 432_2025_6276_MOESM3_ESM.docx-3-Unnamed_1

Paper: PMC12460851
